Paper: PMC5490191 (part 1 of 2)
Gene lists read by software from the paper's tables and supplementary files (Rummagene). Names were converted to human gene symbols, whatever the organism studied; row order is not kept.

Column: ncomms15908-s2.xlsx-genes-Unnamed_1
Caption: Supplementary Data 1
Genes (14): TBC1D9, CERS6, TRIM29, CUX1, SEMA3F, PLCH2, ITGA5, DST, KIF3C, KCNIP3, SCARF2, HSPB8, EPDR1, ASPH

Column: ncomms15908-s2.xlsx-genes-Unnamed_2
Caption: Supplementary Data 1
Genes (58): CKMT1B, IL15, SLC34A2, GNE, QPCT, SLC13A2, ASIC1, PLB1, NOXO1, C1QTNF1, S100A8, ACSL1, C10orf90, RASAL1, BBOX1, HIVEP3, CD14, ITPR2, ELF5, DAPP1, LBP, TNFAIP2, CTSC, CCDC88B, RPS6KL1, PIGR, MELTF, CSN3, CLDN1, ALDH1A3, FOLR1, SLC28A3, CXCR4, ATP6V1B1, GALNT15, CYP24A1, WFDC3, HAPLN3, ATP6V1C2, SORBS2, GJB2, CSN2, FOXI1, RFTN2, LPCAT1, NCALD, KIT, HSD17B12, C3, ANPEP, TSPAN33, LALBA, PDZK1IP1, IL4I1, GGT5, XDH, RASGEF1C, SECTM1

Column: ncomms15908-s2.xlsx-genes-Unnamed_3
Caption: Supplementary Data 1
Genes (99): FOXN3, PDZRN3, CRYAB, LAMA1, EMILIN2, CYGB, TINAGL1, COL4A2, SFRP1, KCTD12, RASL12, P3H2, FBXO32, TGFBR3, SLC1A3, CCL7, LTBP4, ETS1, RASA3, FAM181B, DPYSL2, ZNF521, IRX1, COL4A1, IGFBP3, NTRK2, NES, CYRIA, ABTB3, SPARCL1, MOXD1, MAP4K4, SOX10, FAM13A, B4GALT6, DAB2, IRS2, TPST1, EPB41L2, RAP2B, AKAP19, PKD2, MERTK, FAS, APOE, AEBP1, BCL11A, PCF11, COL16A1, PRICKLE1, GAS6, TIAM2, PALM2AKAP2, NFIB, WTIP, FSTL1, CAMK2D, HEY2, MEIS2, AXIN2, SNAI2, COL6A2, TUBB6, NREP, MOB3B, GPX7, BACE2, CALD1, LPL, FRMD4A, TSHZ2, SLC6A15, JAG2, HTRA1, RECK, NRTN, STAC2, CASP1, FZD1, TSPAN2, COL6A1, EGFR, FOXO1, CCL2, ITPKB, SERPINH1, LRIG3, TMEM47, VIM, LMO4, C1QBP, TLE4, SORBS1, FABP5, FAM171A1, DAPK2, GYPC, TFAP2C, AQP9

Column: ncomms15908-s2.xlsx-genes-Unnamed_4
Caption: Supplementary Data 1
Genes (115): SLC7A4, ESR1, SPINK1, BBOF1, SLC67A1, SCMH1, SLC7A2, SPRR1A, HIPK2, TP53INP2, HSD11B2, TGM2, CITED1, LMNTD2, DNAJC12, ANKMY2, TOX3, SLC16A5, LNX2, TBX3, FBXO36, SLC9D1, HOXB2, WNK4, TUBG1, TRIM6, FYCO1, TSPAN13, MYB, SLC40A1, FGF13, PXYLP1, ERN1, FLVCR2, ACOT11, PVALB, KLHL5, ARFGEF3, PHKA1, WNT4, WNT5A, YIPF6, GADD45G, TANGO2, AQP11, ABCC8, H4C11, ZDHHC1, DRC3, TNFSF11, PON3, EEF1A2, GALE, CCDC92, PROM2, VOPP1, WNT7B, DNAAF3, C1orf210, CACNB3, ABCA7, SORT1, NECTIN4, CACNG4, PLEKHG3, MEIS1, CASZ1, SPDEF, RABL3, HES6, ALDH3B1, TMPRSS6, ALDH3B2, IL13RA1, LAMA5, ZFHX2, SGMS1, G6PD, EPS8L1, KBTBD4, REEP6, TSPAN1, ZSCAN18, SULT2B1, PSD4, ALCAM, LPIN2, NSD3, HMGCS2, FOXA1, VPS33B, GMPR, FAAH, MBOAT1, RASEF, PAK4, BTRC, DUSP10, H4C12, HID1, SLC25A23, MINDY1, GPRC5C, PGAP6, SLC44A4, MLPH, PTPN6, PRLR, ATP6V0E2, PGR, HDAC11, MEIS3, EDEM1, BATF, FGL1

Column: ncomms15908-s2.xlsx-genes-Unnamed_5
Caption: Supplementary Data 1
Genes (426): SORBS2, WDR31, CPT2, LSR, CRB3, SDSL, DENND2D, ZDHHC24, ATP6V0E2, NECTIN4, NGEF, DMBT1, AP1M2, PPM1H, SLC37A1, ATP6V1E1, SGSM3, CAMSAP3, SNAP29, SEPSECS, SIDT1, RALGPS1, TK2, MPI, SLC25A35, H2BC21, RNF135, REEP6, ACAD10, SHTN1, BARX2, ARFGEF3, PEX11G, RASSF7, SNX15, MUC1, EPCAM, C5orf22, PODXL, IFNGR2, PTPRF, SIL1, TMEM62, BCL3, CLDN8, NUP210, RPL22, KRT8, P2RX4, ALDH5A1, TMEM135, PAK1, SLC28A3, SLC39A11, PPA2, ERLIN2, CCDC125, GCC2, TMEM9B, CHPT1, TMED3, PLPP6, ACOT8, CGNL1, GOLM1, ALDH1A3, ESRP1, PGD, SDCBP2, NIPSNAP2, CTPS2, TMPRSS13, GSTK1, NEU1, EDEM2, CLDN7, TMC4, HID1, RER1, BAIAP2L1, HOMER2, ILDR1, MRPL9, TOM1L1, MB, RMDN3, CD14, LRBA, HAGH, NDUFA7, ACOT13, NHERF1, TLCD4, GET1, CDK19, CLDN4, TSPAN17, DAPP1, ACOT4, HDAC11, RBM47, SLC67A1, CRACR2B, STAT5A, ANXA7, ZSWIM4, CD24, SLC39A9, KYNU, PRLR, GALE, ADD3, IDE, SIRT5, SIGIRR, DTX3L, MYO5B, CHURC1, IVD, AP1G2, ZNF750, PAOX, ABCA3, COASY, POMT1, PXMP2, KLF6, CORO2A, LYPLAL1, TAF10, CREB3L4, GRTP1, RAB11FIP1, TIRAP, SNX8, GJB2, FAM221A, CHCHD5, PDZK1IP1, EXOC5, CIB1, EVPL, PACSIN3, TSG101, VILL, LYPD3, IDO1, MYH14, DNAJC12, GK, RHBDD2, TUFT1, DBNDD2, TMEM54, TM7SF2, SQOR, CMC1, SNX10, MAPK13, ZNF334, MAP3K1, ATP1B1, H2AJ, SLC44A4, CMAS, TLR5, PLEKHG3, EPB41, SLC35A3, MIF4GD, PXYLP1, ORAI1, C1orf210, PARP2, STX8, FRK, ALDH3B2, HPN, CLDN1, TANGO2, MYO5C, SPINT1, CCT6B, MVP, PPP1R1B, ARRDC1, GRB7, PI4K2B, STXBP2, SLC16A5, ESR1, VTCN1, NHLRC3, IQGAP2, PNPO, ACY1, LGALS3BP, BIK, PRAG1, ATG2A, C1orf50, PEX13, TIA1, SLC10A7, FGF13, HDAC10, RAB5B, FADD, ELMO3, VRK3, PLPP2, RHOV, DENND11, MBTPS2, PSMB8, KRT19, NAT1, PAFAH1B3, BTC, DECR2, SYNGR1, MARVELD3, ZFP3, ARHGEF16, LRRC26, OS9, CXCL17, RHPN2, NLRX1, SH3BP2, MTA3, TSPAN33, PRKCZ, ISG20, SPDEF, ABHD14B, C11orf71, GIPC1, ELL3, FOXA1, NDUFV3, BNIPL, MBOAT1, DHX58, C1GALT1C1, TLR3, TBC1D8, SLC5A6, C11orf52, ENPP4, DEFB1, NIPSNAP3A, TST, SPATA13, PRR13, TMEM158, GLE1, MCCC2, UNC93B1, TFAP2A, ANXA4, PTBP3, BOLA1, ANKRA2, HCAR2, HLCS, SLC35D2, SLC46A3, AKIP1, TNF, IFT43, MBOAT2, RAD51D, PKN1, GABRP, VIPR1, DCPH1, CDH1, STAP2, MTIF2, GCA, ANO9, MANSC1, ABHD11, NUDT1, PPL, POLB, ABHD17C, ST14, ARPC1A, DLG3, NUP37, KRT18, CASZ1, TNFAIP2, TFCP2L1, THNSL2, CLCN3, CAPG, KLK11, TRAPPC6A, DCLRE1C, TMEM125, TPCN1, GATB, FAAH, TJP3, TDRKH, FUNDC1, RREB1, SUSD4, RNASEH2A, ADAT1, WNK4, ALAD, TMEM128, COBL, PPFIBP2, SULT2B1, RRM2B, STARD10, TMEM41A, NCOA2, RNASEH2B, GLUL, THUMPD3, WFDC2, ZSCAN20, TPD52, SSH3, TMPRSS2, EHHADH, ELAPOR1, STAT6, CGN, MTUS1, RNF130, PSME1, SNORC, SHMT1, RAB11FIP4, LIPH, OSBPL10, GRHL1, PGAP3, STRBP, SYTL4, ELF3, DHCR7, RAB3IP, SCYL3, ICA1, SLC49A3, UROS, TMEM139, SNRNP35, CACFD1, FAM110A, MAPK9, LARS1, HDHD3, AKAP10, ADAM10, MRPS21, BCL2L13, MLPH, ERBB2, RORC, PSMD10, KIF1B, CEACAM1, HTATIP2, TRAM1, IFI35, SULF2, SFXN1, PTPN6, LTF, SERINC3, SLC5A1, ALKBH6, TMEM181, TOM1, DHX32, BDH1, ZFAND2B, PYROXD2, CCNG1, NHSL3, GATA3, DHCR24, TCIRG1, PIGO, HERC4, GOLPH3L, DHRS4, SLC35A1, OPLAH, RWDD3, BATF, KLHL5, RAB25, PCBD2, TGM2, ALG8, ZNF524, PGAP2, CLDN3, IBTK, ARRDC4, FBXO6, RFX1, SNX14, GSTO2, SORL1, OXLD1, ERBB3, CBLC, AP3S2, DERA, NUDT2, ASB8, CA2, TRIM68, KIAA0319L, ZDHHC12

Column: ncomms15908-s2.xlsx-genes-Unnamed_6
Caption: Supplementary Data 1
Genes (485): PDGFA, MAMDC2, SYNM, SEC24D, FJX1, TMEM47, AKT3, IL6, NTRK2, RARB, ARMH4, CARD10, RELN, LRRN1, MCAM, DPYSL3, MYH11, PRICKLE2, CNN1, PRICKLE1, DST, PXDC1, ENC1, SIMC1, VGLL3, ERF, NDN, VSNL1, DUSP6, CDKN1A, TWIST2, GYPC, KLHL42, LAMB1, HRAS, SLC38A5, FST, GJA1, PLEKHA4, BAG3, KCNIP3, PRNP, MALT1, ACTA2, CNRIP1, MMP2, SOBP, HACD1, MICAL2, SERPINF1, COL16A1, SKI, TMEM64, AQP9, ARK2C, EGR2, TRO, RCN3, ELP5, CAVIN2, PCBP4, AEBP1, IL24, MEDAG, PRX, FLRT2, CSRP2, TSHZ2, STAC2, CPNE8, IRAG1, PTGS2, LCAT, EXT1, SEMA5A, RASL12, UCN2, FBXO30, COL4A1, GPR87, PLPP3, KCNMB1, MEF2C, POU3F1, ARHGEF25, LARGE2, TACC1, SLC4A3, IGFBP4, ITGA9, BMP1, MAP3K7CL, NECTIN3, PTPRE, EPHB1, MFNG, SYDE1, PKD1, TPM2, TGFB1I1, SIAH2, FAM216A, BMP7, COL14A1, FHOD3, TMEM201, EPAS1, PKD2, DLL1, RHOJ, COL23A1, SEMA3C, MPDZ, PCOLCE, TMEM255B, IL1B, DZIP1L, MYLK, SSH1, VCAN, IL17B, SORCS1, DCBLD2, CLIP3, CLMP, SHE, PAMR1, CALU, TCF4, NXN, BCL2L11, LRCH2, OSBPL6, AMOTL1, PTPRT, DIPK2A, EVA1A, KRT75, KRT14, CALD1, LCA5, UPP1, EGFR, CAV1, CSDC2, SDK2, KLHL21, BMAL1, PRRX1, PKP1, IL17RD, MATN2, TSHZ3, PPP2R2B, CRYAB, THSD1, BCAR1, SCHIP1, CD36, SLIT3, LTBP4, P3H2, CD70, SH3TC1, PLPP1, EDARADD, PCDH18, OXTR, HTRA1, ID4, JAM3, NT5E, PCDHGC3, THBS1, CHST3, CRISPLD1, VSIR, NNMT, FGFRL1, SERPINH1, LAMA3, MRGPRF, COL18A1, ACER2, ITGA1, RBPMS, COL4A2, RAB34, ETV5, IGFBP3, LUZP1, EGR3, PELO, CHST7, ADARB1, TUBB6, ANKRD1, SLC1A5, ACTG2, BNC1, PCDH19, ECRG4, NGFR, LIFR, NRP1, EFNB1, HEG1, HDAC4, ENPP2, CDH3, PGF, PPP1R18, AGPAT4, TAGLN, TRIM9, CDH4, TMEM204, MME, SRGN, SVEP1, PLCH2, LEP, EDNRB, SGCB, PDLIM4, WTIP, SLC27A3, LRP4, LIMS2, LRP1, L3HYPDH, KANK4, DKK3, IL6ST, NETO2, FHL1, KLHL29, JAG1, HS3ST3A1, BCOR, CCND2, LMOD1, TIMP3, ITGB4, TIE1, FMOD, GNG11, CALML3, TTL, TES, ADAMTS2, RAPGEF1, GNB4, IRX4, ALDH1L2, SNAI2, CACNB4, HAS2, POGLUT2, VIT, DUSP7, COL17A1, TPST1, LAG3, WIPF1, CYGB, MTCL2, ISM1, EPDR1, YAF2, ICAM1, STARD8, TINAGL1, TM7SF3, FBLN1, MSRB3, RECK, CBLB, ARHGAP24, KRT5, CDH13, VIM, COL7A1, C1QTNF4, ADGRA2, FGL2, CPXM1, SPARC, FZD8, SGIP1, P3H1, TNS4, MGARP, CCN2, PODN, PSD2, COL5A2, MYOCD, HGFAC, FOXP1, MYL9, GPC3, NLGN2, SBSPON, ITGA6, LGALS7, GPSM1, PALM2AKAP2, IGFBP6, PROS1, CRLF1, SH2D5, RARRES2, FERMT2, LIMA1, SLIT2, NUDT11, QKI, CADM1, TCOF1, SRPX, FBLN7, TTYH2, NTF3, OSR1, ADAMTS1, TRIM29, SLC2A3, TRPC1, KRT16, CXCL14, KCNMA1, DOCK10, FABP5, FLNC, MIA, ADGRL1, SCML2, LRRC8C, LBH, ARHGAP20, SNCA, TSPYL2, GJC1, PKNOX2, LAMB3, ABI3BP, WIF1, FAM184A, SLC1A3, PDPN, LAMA1, MYC, SMTN, SERPING1, CTNNAL1, POPDC2, AOPEP, CSPG4, GPR176, PHLDA3, UNC45A, DLK2, STXBP4, NNAT, MAOB, TMEM178A, MTSS1, NGF, COL9A2, RND3, PLA2G7, CLXN, HSPG2, DCUN1D3, TBX2, APOE, PPP1R16B, ELOVL4, ANGPTL2, FAS, EBF3, RASIP1, ARHGEF28, SULF1, CCDC85B, CCDC3, SLC25A4, MEST, JAM2, CHSY3, TMEM121, GPR3, NRG1, CNP, SPRED1, ITGB1, COL5A1, SLC6A8, TGFBR3, NRP2, GSN, PPP1R14A, TP63, ETS1, SCARF2, EOGT, POPDC1, GOLIM4, ABTB3, LHFPL6, ZNF423, RUSC2, RFX2, NSG1, ZC3H12B, ARHGAP25, SCN4B, MSX1, HSPB2, EEPD1, TNS1, DMWD, PCDH7, TOX, RFLNB, PRDM1, LAMC1, PDLIM7, NBL1, AHI1, ACVR2A, ATP2A2, SPHK1, ANTXR1, EVC, C19orf12, CDC42EP2, PLS3, NUDT10, FXYD1, THY1, ASPHD2, TAMALIN, PARD6G, SOX11, GEM, IGFBP2, MXRA7, TCF3, FEZ1, STAC, ARSI, PPP1R3C, SSBP2, TSKU, C1QTNF12, SLC12A4, PLXNA2, COL12A1, LGR6, DCHS1, SLCO3A1, NRCAM, AXL, ITM2A, RCSD1, SORBS1, NPTX2, ZNF219, LGALS1, ELK3, POSTN, ARC, PXN, PHLDB1, QRICH2, MBNL1, GNAI1, BACH1, INKA1, EID3, SLC27A6, PEG3, SNTB2

Column: ncomms15908-s2.xlsx-genes-Unnamed_8
Caption: Supplementary Data 1
Genes (300): SPINT1, CLDN4, LCP1, ABCA3, ERBB3, MAL2, ALDH1A3, ANXA1, TNF, CD14, MED13, NR1I4, MAGI3, CHCHD7, ZNF750, ENPP3, TRIM16, TRPM6, CELF2, SLC28A3, LRBA, LHFPL2, BSPRY, ANXA9, PPP1R9A, HOOK1, DUSP16, CSTF2T, CYTIP, MGLL, PELI2, ADCY5, ST14, GDE1, BASP1, SORBS2, RAB25, PDZK1IP1, HBP1, MELTF, PARL, FBN2, CCL2, CLDN1, NFATC2, CD55, KRT8, ADAMTS1, TSPAN33, TMC4, BRD4, TMPRSS2, BNIPL, ADAMTS15, CLDN3, MUC1, MANSC1, CADM4, BEX4, NCALD, PLPP2, GAB2, RUNX2, CD82, EHF, SGMS1, MUC20, PLAGL1, TIAM1, SIDT1, NEDD9, TMC7, TMEM128, KLF12, TLR4, TUFT1, RSPO1, SIX4, SLC5A1, RERG, EFNA5, CXCL2, CLIC6, CSF1, ATP6V1B1, KIT, CNMD, RAP1GAP2, GRPEL2, TRIM46, FOXC1, CCL5, GCA, TRIB2, SLC6A14, MBP, BTN1A1, GDPD1, LYN, ABTB3, KRT19, PIP5K1A, TJP3, PGD, DUSP6, SNX18, PDE4B, SULF2, BIK, SLC8B1, GMFB, CENPV, CAPG, SOX6, ATRNL1, CSN3, MAP3K9, TOM1L1, CNKSR3, S1PR2, AFDN, SLC1A1, ING3, ESRRG, PTBP3, MPDU1, ITGB8, GJB2, DOCK8, TCFL5, SH3KBP1, FLRT3, SMOX, CHRNB1, RHOV, CHMP1B, EXOC6, TTC9, TMPRSS13, SYNPO, RPS6KA5, ACSS1, SEMA4D, MAPK12, FCGBP, LRG1, FUT9, CECR2, MAPK4, CLCN3, DNMBP, ELOVL7, DCLK1, IRAK2, SHISA2, NEO1, PRKCH, PRSS8, SATB1, RASGEF1B, NFE2L3, CMAS, DOCK9, FAS, PIK3CB, TNFAIP2, TMEM79, CDK6, SPATA13, MARVELD2, CLDN7, GAD1, OCLN, AFTPH, ANXA4, IL23A, ORMDL2, PRSS22, NAV3, MOSPD2, PODXL, SCARB1, DUSP4, ROR1, RAPGEF5, PGLYRP1, KRT18, ST8SIA6, GRIP1, PIP4K2B, CNOT6, ACAD9, CLMN, TACC2, ELL2, ASRGL1, CADPS2, IGSF5, NUP210, ARHGAP28, NHERF1, SOWAHB, YIPF6, CCDC120, SLC15A2, MYO5B, NIPAL1, RASEF, F2R, EGR3, CEACAM1, MBOAT1, CLDN8, LY96, PIK3AP1, GRHL1, ALCAM, FGD3, PHACTR4, ZSWIM5, KCNK5, MARVELD3, TC2N, TACSTD2, PDE7A, DAPP1, RAB11FIP1, RHPN2, IFIH1, GABRP, LTF, ALDOC, LGALS3, ZBED4, CGNL1, PTGER2, RASSF6, NOTCH3, WWC1, ALS2CL, NPAS2, GRB7, ARHGAP6, BDH1, ICA1, THSD4, DTX4, CLDN23, LMO4, LCOR, EPSTI1, CBX1, NADK, PTPN18, BTC, NTN1, UNC13B, CRB3, PKP2, CTSH, RAB17, FOLR1, TACR3, NEDD4L, KCNN4, ZNRF2, SH2D4A, SERINC3, NTNG1, LTK, ATP1B1, PARD6B, BEX1, SCNN1B, RNASEL, C1QTNF1, ELF5, PLCE1, MYO5C, COBL, CGN, TEC, TLE4, TPD52, SH3BGRL2, LIPH, MAL, PLCG2, ESM1, RAB32, EFNB2, EML5, CLU, MUC4, MCC, CDC50B, HACD2, GNA14, ZBTB24, BCL2

Column: ncomms15908-s2.xlsx-genes-Unnamed_9
Caption: Supplementary Data 1
Genes (446): TPD52, FGF13, SIDT1, SYT7, PPP1R9A, KRT7, DNAJC1, LASP1, HS3ST6, MFSD2A, CD82, EXOC6, CAPN8, STXBP6, CLIP4, ALDH3A2, GNB5, PRLR, UPK3A, PRKAR1B, CBS, TRIM16, HSD3B7, PRR15L, ABCC8, RAB17, PIP5K1A, CHN1, PCOLCE, CTSE, CAMK2N1, H6PD, LY6D, TSPAN14, GDPD1, PGD, CLDN8, PTPN18, CCDC32, TMPRSS2, PXYLP1, PTBP3, OLFM4, GCLC, SLC5A5, MAL2, TSPAN13, DNAJC12, SLC45A3, SOAT1, ZNRF2, PDZK1IP1, CLDN10, TBX3, PIR, FOXA1, OSBPL5, LY96, TIRAP, SLC16A5, TUBA8, TESC, RHBDL2, GADD45G, MYB, PRSS8, CLCN3, SIGIRR, TSPAN3, PLCG2, NALCN, IL18R1, GRB14, EFEMP2, ABHD2, TSPO, ATP6V0E2, TGFB1, TACSTD2, IL18, EPS8, TMCC2, TOX3, ABCC3, RASGRF1, WFDC12, COL8A1, TOR3A, TMEM9B, ITIH2, NHERF1, USP18, PCP4, CXXC5, TMEM79, CAPSL, DAPP1, FFAR4, SBNO1, NUPR1, TTLL1, GCNT2, GOT1, MORN1, VIPR1, CNOT6, CTHRC1, ABCA3, IGSF5, SEMA3F, KRT19, PTK2B, TMPRSS4, ORMDL2, LRRC8E, CMTM8, SLC35F3, CLDN23, PON3, H4C8, NFE2L3, HBP1, H1-2, FGFR2, DTX4, OAT, MPDU1, SLC5A6, VPS37B, LRG1, MAP3K9, LIPH, ATP6V1D, SERINC3, MYO5C, AMPD3, TTC9, MBOAT1, TOM1L1, SLC44A4, VTCN1, ALCAM, WNT4, FKBP14, FOLR2, UNC13B, YIPF6, ABCC4, PDE9A, HSPB8, GMFB, ESRRG, LRBA, ELOVL7, TEX15, TMCC3, GPC1, BASP1, TMEM86A, INPPL1, WNT7B, PHYH, MANBA, NGEF, MYO5B, CDC50B, LGALS3, MARVELD2, AQP5, CREBL2, TUFT1, CERS6, CDS2, TMEM128, SLC25A30, CLDN3, CTR9, SYN2, TMEM181, MOSPD2, LAD1, PWWP3B, CDO1, SLC38A1, HIPK2, KRT8, DBN1, PODXL, SNED1, TWNK, ACSBG1, GGT1, FIP1L1, PGR, AREG, CCDC68, COBL, FGG, CAPN5, ROBO1, CLU, IFIH1, LCOR, WFS1, FBXO2, PLEKHG3, SGMS1, P4HA2, TMC4, ADGRG6, DUSP16, DENND2C, SCARB1, HP, RAB27B, EVPL, FADS6, RHOC, CLOCK, RAB25, BIK, RHOV, CRELD1, SYTL2, PDLIM4, GIPC2, EPHB6, CLDN4, AFTPH, WDFY3, CGN, EFHB, DHX32, RAB3IP, ARG2, PHACTR4, TMPRSS13, NUP210, FXYD2, TBC1D16, CHRNB1, AOX1, LYZL4, CADPS2, S1PR2, PLEKHB2, PLPP2, NEDD4L, WFDC2, SKAP2, PROC, MED24, RSAD2, EHF, CBX1, SLC12A2, SPRR1A, OCLN, ECM1, PDLIM2, SEMA4D, STC2, SULT2B1, FCGRT, LY6S, SLC67A1, ASRGL1, RASEF, APOF, BMPR1B, PLAC8, KIF5C, MTMR7, LMO7, GJB4, KANK3, MSX2, ARG1, SH3BGRL2, CENPV, GCA, TSPAN9, BNIPL, CECR2, MBP, KCNH1, BSPRY, BCL2L14, SLCO2A1, ERBB3, KRT18, BRD4, PKP2, CCDC120, MMP14, CLDN6, ST14, SDSL, IL13RA1, TPH1, SORT1, VILL, IRF4, CNTNAP2, CHMP1B, TRIM35, KCNS3, RAB11FIP1, H4C9, TMC7, ABCG1, CRYM, POF1B, PCDHA4, MARVELD3, GRHL1, ID3, ZSWIM5, MTSS1, IGF2BP2, PTN, GFPT2, CCBE1, MYH14, EPS15, LY6K, KTN1, SQOR, ANXA4, FXYD5, SCNN1A, DDX28, CD164L2, PLOD1, SGSM3, SEC14L4, GNA14, LIFR, HTR4, SPINT1, SCAMP5, PRNP, SLC7A4, KRT6A, TSPAN17, REG3G, KRT4, THSD4, WDFY1, SPRR2F, RASSF6, ICA1, INHBB, ALS2CL, MLPH, SCNN1B, AFDN, LDAF1, ELL2, SCMH1, CAPG, CTSH, CELF4, MYCBP, LTK, ESR1, DKKL1, THUMPD3, PCDHA1, PRR13, LNX1, AVPI1, SETD6, ATP1B1, SLC7A2, GPX3, ISG20, NIPAL1, LCP1, ANTXR2, TLCD4, SORBS2, FGB, STEAP1, PIK3C2G, C2, CRIP1, DUSP4, GDE1, SPATA13, MEIS1, MANSC1, MAPK12, CALCB, SLC24A3, GSE1, EPGN, CERT1, CAV1, NRXN3, YPEL4, DACH2, MCF2L, VAT1, DMBT1, SULF2, TRPC6, ANXA1, CADM4, TACC2, MAL, GPR137B, PADI2, TMED3, TEC, GPSM3, HOOK1, GRB7, MGAT5, BTC, NECTIN4, GAB2, WNT5A, GSTT2, MYCBPAP, CERK, CALCA, SPDEF, ENTPD3, IDO1, GRPEL2, GSTM2, TMPRSS6, TSPAN1, GJB3, CRB3, PRSS22, SLC8B1, CLDN7, CITED1, WWC1, GSN, NOTCH3, PROM1, TMT1A, RHPN2

Column: ncomms15908-s2.xlsx-genes-Unnamed_10
Caption: Supplementary Data 1
Genes (810): CEP164, AOX1, ST3GAL2, FGF14, PRSS23, GPR87, PADI3, CCDC80, MKX, SH3GL2, BDNF, MDK, PLCG1, PRKG1, SPRY1, SPON2, MGLL, NTNG1, TWIST1, ITGA1, RNASE4, DLL1, POPDC2, MYLK, DLK2, SERPING1, PDE7A, SORCS1, CCNJL, SHC4, ID3, SERPINB11, LRIG3, ADGRG2, MTMR11, C1QTNF12, FBN2, NFIL3, VIM, PLCE1, THEM5, LRRK2, GJB3, IGFBP5, C1R, MSRB1, ARHGAP20, FZD2, AP1S2, ALDH2, TRIM29, DPYSL2, FKBP14, MYH10, COLGALT2, SPARC, ADAMTS20, CLOCK, BCOR, SH3BP5, CAMK4, IFITM3, PANX1, TMTC2, CAMK1, AMOTL1, COL7A1, CAVIN1, IFITM1, AARD, CAMK2G, TSPOAP1, HSPA2, TRAF5, TM7SF3, AK1, PALMD, NTF4, MBNL1, TTYH2, CTTNBP2, ADAMTS9, CASQ2, TSPAN18, HEXA, CTSK, B4GALT6, HMCN1, FSTL1, SNAI2, FCGRT, KLHL23, PKIA, PLD1, MARVELD1, SCMH1, PRDM1, APLP1, B3GALNT1, SPOCK2, MEF2C, KCTD15, ADAM19, TMEM64, ITGA9, COL5A2, MAGI2, VASH2, CPA6, ASXL3, MPDZ, EPAS1, TCEAL3, LAMA2, DUSP6, COL17A1, EIF3M, PAPPA, TGFBR3, NALCN, CNN2, PORCN, NKD2, CDK17, MAOB, PBXIP1, NEO1, CNN1, CPXM2, ACKR3, SLC7A6, EVA1A, HACD1, TMEM45A, AIFM2, SPON1, FNDC4, TSPAN3, SNED1, NPTX1, SLC7A6OS, IGFBP3, SDC3, FAT4, MATN2, ADGRA3, BICC1, HTRA1, C4B, COL3A1, MTSS1, COL1A2, GJA1, BOC, OPCML, ELMOD2, FZD7, CCDC106, TMT1A, KRT17, PKD2, APCDD1, VPS33A, FGF1, S1PR3, MAP6, NFIX, P4HA1, ADAMTS18, PELI2, NCAM1, ROR1, CBR3, GPSM1, FLNA, SOX8, TRPV4, ITPKB, OAT, ZNF423, DST, NEXN, ANGPTL4, ETV5, LARP6, PRSS12, TFPI2, GFRA1, ATP2A2, HAS1, IGF1R, ELN, DRP2, FZD1, MYL9, COL11A1, CDK14, LAMA3, PTPRS, KAZALD1, PDLIM3, POSTN, CBX6, MSRB3, PDGFRA, TPST1, COL6A2, CPNE8, PLPP1, MGP, TGFB1I1, ADCY7, CRISPLD1, PKP1, CHI3L1, MOXD1, NTRK3, RHBDL3, DACT1, GIGYF2, CCDC85B, NACC2, AGRN, RARRES2, SYNM, SPRED1, WWP1, CDA, TMEM38B, COL4A1, RBM38, COL13A1, THY1, DPY19L1, LGR4, ITM2C, SLC35D1, SULF1, ACP3, GPR161, GULP1, LTBP2, FSCN1, VCAN, HGF, SLC2A3, FGFRL1, MAN2A2, SERPINF1, CASP12, MMP19, MREG, CDH10, GAS6, GNAI1, TFPI, FREM2, EYA2, ARC, SLIT3, GPC1, GSN, EPHB6, SFRP1, PNCK, FMOD, NECTIN3, ENC1, P3H3, KRT15, CASQ1, EDNRB, PLEKHB1, HACD2, CPM, MICAL2, SMAD6, STON2, LGALS7, APOBEC1, ABI3BP, CDH3, CTSF, IRAG1, MYC, CXCL12, VSNL1, NT5E, STARD8, PDGFRL, THBS2, HMGCLL1, DENND2A, SLC2A4, TRPV6, CDKN1C, ETV1, RCN3, PCSK5, TNFSF9, WIF1, HSPB8, PBX3, TAMALIN, GFRA2, SEMA3C, POU3F1, CNP, ALDH1L2, EXT1, DIRAS2, KRT14, SLC6A15, LTBP4, SEMA6D, GADD45G, CXXC5, GUCY1B1, EDAR, COL9A3, GSTM1, SH3TC2, RABGAP1L, DISP1, ADCY3, SCARF2, PGRMC2, IGFBP4, ABCC4, NID1, MYBPH, WTIP, AFF3, SLC16A7, GJC1, SNX18, HAS2, PLCH2, NUDT11, GABBR1, LMOD1, FHIT, LGR5, ABCA9, SERPINH1, CCL11, PLCXD1, IGDCC4, CCN4, PMP22, PLEKHF1, GYPC, DCN, FZD8, FRMD4A, SLIT2, RGS2, PARD6G, COL4A5, PSD2, SOCS3, ANGPTL2, SGCB, ARHGEF10, ADAMTS2, TIAM1, MATN4, SMARCA1, COL4A6, STXBP4, SSBP2, IFT80, GRK5, ENPP2, CAMK1D, CX3CL1, ATRNL1, ENPP1, EHD2, LRP12, GPC4, EFNA5, HS6ST2, AOC3, PPP1R14A, P3H1, RBPMS, TLE1, CP, ST8SIA6, FILIP1, LHFPL6, TNFAIP6, EVC, SCARA3, ARHGAP24, GSTT1, SRPX, CDH11, TCF7, PRRX1, L3MBTL2, FBLN1, PDGFRB, AXL, CDH13, JAG1, JOSD2, GUCY1A1, NFATC2, VNN1, RIPK1, PRELP, LGR6, CLSTN1, AR, TENM2, BCL2, FST, TRO, TBC1D2B, ANXA6, GPRASP1, MED12L, COL18A1, PPP2R2B, SEMA6A, ADGRG6, SMTN, MFSD2A, ENTPD1, GALNT4, CERS6, TNFRSF11B, EGR2, NXN, GPR153, HPCAL4, DKK3, SDF4, EMB, COTL1, RUNX2, LRPAP1, COL1A1, CD302, KBTBD11, SNCAIP, ADGRL3, SORBS1, RASA3, TRPM4, LOXL3, WNT6, COL9A2, SYNPO2, EPHA7, FKBP10, TTC28, CREB3L2, PRDM5, TNFSF12, PCDH7, MAPT, KRT23, TIMP3, COL16A1, NPR2, CCND2, MN1, IGFBP2, AEBP1, IRX4, LYNX1, CXCL14, CACNB4, CALML3, CDH2, MYCN, LIPG, BAMBI, TMEM47, EFEMP2, TGFBI, CADM1, PLCL1, SIX5, KIF13A, BCL11B, NEBL, GPX7, HIP1, PRICKLE2, SPEG, LAMA1, LMO4, SAMD4A, MAP2K6, FRYL, KCNMB1, CHSY1, LUM, CCL2, CD34, DCUN1D3, SEMA3F, MFAP3L, KCTD4, ITM2A, MME, ABAT, TCFL5, ELOVL4, CRISPLD2, SELENOM, GLRB, EGFL6, IL17B, RAB34, PGF, GAS1, ABTB3, TULP3, IFT81, PTPRM, MYH11, CD151, UCN3, ADAM12, NR4A2, ME3, ADAMTS12, WNT10A, RALGPS2, CACNA2D1, ACTA2, CLXN, PCDHGC3, LRIG1, ANXA11, IFT56, ARHGDIB, ANKRD29, PRRG3, PRNP, PCDH18, COL4A2, BGN, LAMB3, EPS8, LGALS9, LMO1, MMP3, TMEM154, ATL1, HDGFL3, BMP7, CPXM1, DBN1, SLC44A2, CTDSPL, RAI2, CCL7, TRIM62, IGFBP6, EPHX1, TOX, ID4, PLEKHA4, BCAT1, RSU1, TTC7B, ROBO1, EMID1, RHOJ, VEGFC, NR4A3, CCL27, DPYSL3, DDR2, TCF3, PTX3, LIX1L, RAB20, CYP7B1, EML1, SLC12A4, PLA1A, VWA1, NDRG2, ADAMTS5, ZFHX4, TMIGD1, KLHL42, NKD1, GOLIM4, KLHL29, RGS10, OLFML3, ACVR1B, EFNB2, PDLIM4, MAF, PTPRE, SEMA5A, PXDN, GPC6, OSBPL5, MAGEE1, UGT1A9, HSPG2, CLCA1, MAGED1, RAB39B, PDE4B, ELK3, RNF180, PLXDC2, ANK2, LRRC8C, FZD3, EYA1, JAM2, JAG2, GPRC5B, SLC35F1, DZIP1, PRKG2, ABCG5, PLOD2, MARK1, SLC2A10, PDGFC, F2R, ABCC5, PPIC, NDRG4, SNX24, EPHA4, CAV1, PLTP, PCOLCE, PDPN, ANTXR1, PLOD1, TMEM130, PKNOX2, RNF128, PLA2G7, ARHGEF4, ART4, NHSL1, C1S, EGR3, LOXL2, CRYAB, PCDHB3, PCBP4, SLC27A3, PROS1, PLPP3, FBN1, YAF2, TBX2, SLC43A3, CNKSR3, TSHZ2, RGL1, MAMDC2, MMD, SLC2A13, VWA2, FCGR2B, SMARCD3, RBPMS2, TPM2, NNAT, MMP14, REEP1, ASB2, VCAM1, GRIP1, GNG2, NIBAN1, PHLDA3, AUTS2, FYN, JPH2, UGGT2, CHST11, PTHLH, P2RX7, TRIM35, ARHGAP25, ASPH, GPC3, CRTAP, LAMC1, CELF2, OXTR, SERPINB9, MMP2, TSPAN2, GGT1, PHYHIPL, IGFBP7, ATP1A2, ACTG2, CD70, SOAT1, KIRREL3, GSTM2, LRP1, GPSM2, NEDD9, FKBP7, LHFPL2, SDK2, PPARGC1B, HTR1D, RECK, SLCO2A1, STOX2, ICAM1, RNF122, SATB1, PGM5, CAPN6, TBC1D16, COL5A1, LDAF1, EDNRA, HS3ST3B1, OSR1, APOE, TTC8, MFAP5, SH3BGR, CAMK2N1, TNIK, ADAMTS7, SYDE2, SCX, STOX1, FHOD3, SCN7A, ISLR, RELN, PRICKLE1, LDHB, CTNND2, LGALS1, RAB27A, TNS1, SPHK1, GRB14, ITGA8, SLC39A8, SSPN, COL6A1, CKB, SKI, EIF5A2, LOXL1, ARL3, CAVIN2, PRKAR1B, PTPN14, TAGLN, CACNA1C, ZCCHC18, OLFM1, PERP, RBMS3, KCNK2, LIFR, ASAP1, FKBP9, SCN5A, RASL11A, TRPM3, DENND2C, GCC1, CAMTA1, COL14A1, MFAP2, SOSTDC1, RTN1, SORCS2, KANK4, PCDHB7, ADAMTS1, NIPA1, KRT5, GADD45B, STAC2, FBLN2, ANTXR2, MCAM, FN1, BOK, EPHB1, DNAJC1, SDK1, COPZ2, NDN, NRTN, COL23A1, SLC43A1, HUNK

Column: ncomms15908-s2.xlsx-genes-Unnamed_12
Caption: Supplementary Data 1
Genes (666): ZBTB14, TBC1D14, KDM5C, IDH2, PLEKHN1, ADAT3, SCAMP4, LMNA, ARRDC1, KRCC1, SLC25A32, OMA1, RANBP9, RAI14, EPS8L2, CAPN2, PLXNB2, MYADM, PTPN11, CRTC3, CD55, TMEM63B, ZNF518B, RPS15, ACOX1, KDM4B, PMAIP1, PRMT2IP, EIF4E3, ACAP2, AMD1, CD44, HAPSTR1, RHBDF2, STRN4, TFAP2C, CCNL1, SRRM2, PITHD1, TECPR2, DDX51, NAPB, ZBTB44, EHMT1, PLEKHA7, ENOPH1, GTF2IRD2, MAPKAPK2, LRATD2, RBBP6, SUSD2, RCC1, NFE2L2, LRRC49, SLC5A3, CDHR5, EIF5, GMEB2, AAMDC, RNF7, PRNP, TNFRSF6B, E2F3, SMIM15, KPNA2, FBXL5, SF1, ELOC, ZNFX1, LRRFIP2, SLC41A3, CFL1, CNBP, ETS1, MOAP1, SNX9, PI4K2A, ABHD3, ZNF592, ZC3H6, CREBBP, STT3B, ARID5A, APRT, CRY1, TIMM50, PITPNM1, DDX50, SFPQ, ARFGAP3, GALE, CINP, FAM3C, SETX, KIF27, ABHD12, KLHL36, AGPAT3, NUP153, GPX3, PTP4A1, EPS8L1, GNA11, CLIC4, TRIM27, CYP4F11, SLC37A3, PHLDA2, POLG, STKLD1, SLC41A1, CFL2, DIAPH1, SACS, UQCRFS1, FEM1B, CUEDC1, LMO4, CADM1, CLOCK, EIF3A, SNX33, HPDL, ACVR2B, PDGFC, ACTR1B, NOC4L, SLC66A2, H6PD, DGKE, ASXL1, RALY, MERTK, GUCD1, CIMAP1B, EFS, TSR1, PBLD, SERPINB6, CHSY3, PLK3, BTG3, LMBR1L, SPDYE2, TFCP2L1, HERPUD1, MUC1, RPS13, PRRC2C, TEAD3, ANAPC2, DENND2D, ZNF503, TXNDC11, TMEM65, GIPC1, EDEM3, CLIP4, GABRE, TSEN34, CLUH, STK17A, RFX1, TCEAL4, PPIF, EIF4H, TRAF4, PTPRE, SGMS2, TMED1, NANOS1, SLFN5, MSANTD3, EBF4, CATSPERQ, NCOA3, MFSD11, MAPKAPK5, MOV10, TOMM40, MRPS25, RDH14, FBXW4, KDELR2, EHD1, DUSP4, PLEKHG6, PIGT, RPL7A, PGBD5, AP1AR, KLHL11, SLK, SLC35C1, SLC38A1, B4GALT6, ATF4, CHD5, MRPL14, ZGPAT, KIF1B, TMEM120A, ARF1, CIRBP, GID8, UBE2E1, SMAD3, DDB1, EEF1D, RPS27, GGT5, PABPC1, OBSCN, PPP1CC, ZBTB34, HMGB1, GMPS, CYB561, NLRX1, MED22, SMURF1, SOX10, BIRC2, ENSA, SERTAD1, SLC4A7, NPDC1, ZFAND5, SAP130, ARL8A, KRT19, ZNF281, FAM222A, PIEZO1, MAP1LC3A, ATP2A2, TKFC, HNRNPAB, TNPO2, HIPK2, PLEKHO1, CCDC88B, NUFIP2, HNRNPK, PGD, L3MBTL4, CYFIP1, B2M, TNFRSF10B, AKIRIN2, ARFGEF1, LRRC8E, S100A11, DBN1, HMOX2, SET, DDX5, DLST, PTGFRN, PRKAA1, CBX7, LYSET, ATP6V0E2, TMEM278, CNPY3, ACVR2A, CELF1, AXIN2, ADI1, CBLN3, EFNB2, ENO1, TPI1, PTPN2, RBPJ, LPP, SPEN, NOLC1, PICALM, EIF3B, CDC42EP3, SNN, MAPK8IP3, FKBP5, ARL6IP5, EIF4G1, ULK2, CEBPA, RPL15, PDPK1, ADAMTS9, FAM53C, HNRNPR, VAPA, NUAK1, RTKN, KIAA0930, AGO2, IRX5, MSL3, LIME1, HPCAL1, RAB11FIP5, HCFC1R1, RHBDD1, GJB3, RSF1, MAT2A, RILPL2, SMAGP, GAB1, AZIN1, SDC3, FADD, MACROH2A1, KTN1, DDX21, B4GALT1, DBP, NR3C1, UBXN10, CMPK1, MGRN1, NEK9, ADAP1, DARS1, TPT1, LMF1, TMEM51, FTH1, KLHDC4, TPD52, TGIF1, NFKBIE, JOSD1, ABL1, C1orf21, SLC35E2B, CAVIN1, GLTPD2, SDHAF2, RPN1, TMEM106B, PRPF40B, ADM5, FGF2, S100A6, HNRNPF, PLPP6, BCLAF1, GZMM, MAN1A2, PROX1, CPSF7, C17orf67, HLA-E, CAMSAP1, RHPN2, KCTD5, SCARB1, SLC52A2, HACD1, TTC19, NIPAL1, JAG2, DDX6, NME4, DCAF13, PODXL, PDE4DIP, FBXO31, TSPYL5, CDKN2AIP, RASAL2, FKRP, SLC25A23, ASS1, MPPE1, PRRT2, YWHAQ, SNRPD3, VASN, STOX2, MAP1LC3B, UNC93B1, FNDC3B, RELT, VIM, BAZ1B, TEAD1, PHF11, SLC2A4RG, LIPG, UBE2E3, MROH1, KIN, PPDPF, PDLIM1, VCP, GTF2IRD2B, CAMK2N1, TBXAS1, PER2, CYP27B1, MRPL28, SEMA3F, NR1D2, IER5, GMPPA, RAB34, KCMF1, MOB1A, C8orf58, FAM120B, USP10, C6orf120, CEBPG, MIEN1, ERC1, SERPINB9, ANKRD13D, PHRF1, SCMH1, ZNF783, CD2AP, KHDRBS1, PFKP, PPRC1, GPX4, SLC20A2, ING5, AUP1, CPT1C, SURF4, TNRC6A, YDJC, WDR27, SLC49A3, GRAMD2A, PATL1, ALS2CL, DLL1, TUBA8, KCNQ1, PPM1K, PDE9A, CBX4, PHACTR3, NUCLEOLIN, EIF4A1, BID, B3GNT3, ADSS2, RPS12, SIRAL2, KCTD7, ARPC2, SOX15, SOWAHB, CCZ1, SYNM, RBPMS, PAGR1, NFKBIZ, ZDHHC23, RNH1, HDAC11, LYN, DNAH9, MRPS6, FOSL1, TFEB, GRHL1, SDCBP2, BAZ1A, TAB3, PKMYT1, JSRP1, WBP2NL, NBPF15, CDC42EP4, ZNF721, RPS9, TUBGCP5, EPC1, SF3A3, B3GNT9, RRBP1, TNFRSF1B, PNPLA8, INSR, SGSM2, TMEM62, RMI1, UCHL5, ACTG1, PLD2, CCDC40, YES1, PGM1, DMKN, BTBD1, ARSD, WDR1, SYS1, PGAP6, BMPR1A, XBP1, CAPN1, PVRIG, PIGG, NCOA5, ALDH1A3, RAC1, RCC2, EFCAB11, LCOR, CEBPB, SMIM19, PARP14, ADM, AKAP17A, HBEGF, NFKB1, BTBD19, KMT5B, INSIG1, RPS7, CD63, SGPP2, VAMP2, SPDYE2B, CHI3L1, TLK2, CHD4, TNPO1, ARFRP1, ZNF57, JUP, IRX1, SPTAN1, HLA-B, GLI4, JPH1, CAP1, PHF13, TXN, CALM2, MID2, SLCO3A1, ZNF532, HIPK3, MAFK, NXF1, WIPI2, PDE8A, SRL, MLLT6, SF3B2, RTL6, MGAT1, MAPK8, SLC25A5, TDP1, MSRA, KLHL21, RAC3, NTN4, RANBP3, CBR3, KCND3, ACVR1, PSPN, MRPL12, SIK2, GCLM, HMGA1, TLE3, PHAX, KDELR1, LDLR, GPRC5B, CDK2AP2, NCBP3, TEN1, CTNNA1, SYPL1, PLAAT3, FAM120A, SSNA1, TMSB10, UBAC2, PTPRM, RPS23, RPLP0, GSPT1, ZNF282, SSR2, ZXDC, BNIP3, LBX2, H3-5, UBALD2, SCT, PLEKHG2, PTCHD1, MELTF, DSTN, STK3, RCAN3, SLC7A5, RO60, TBC1D16, PLEKHG4, FBLIM1, OXR1, LRIG1, MCL1, CUX1, JAG1, ZFAND6, KLF4, FDX1, KRT6B, RIT1, CSF1, RPL31, STAU1, WNT10A, CA2, ATP5F1C, HTRA2, KLC1, IL4R, MALT1, NKIRAS1, KHNYN, FBXL6, WDR81, RNF138, THOC6, GAPDH, ANXA11, RAN, TAF4B, ANXA2, MLF2, UPK3B, GUK1, HNRNPDL, RASGEF1A, SYNGR2, ZEB1, ZSWIM7, LRRC27, CTTN, UBXN1, LACTB, STK24, INKA1, IRX2, NFIL3, JUND, YTHDC1, TNK2, LGALSL
